Paper: PMC8923442 (part 2 of 4)
Gene lists read by software from the paper's tables and supplementary files (Rummagene). Names were converted to human gene symbols, whatever the organism studied; row order is not kept.

Column: pntd.0010166.s008.xlsx-S1A_Table-Unnamed_1
Genes (1511): ARHGAP27, CARNS1, ZNF705G, DCLK1, BAG2, PRKAG3, FBXO24, PCDHGA8, KLHL2, DNM3, CASQ1, LRRN3, GPD1, UNC119, GRB14, RFTN2, RPL3L, EML6, CCDC17, C1orf50, ATP5ME, LIMK2, DDX39B, SLC6A13, FMNL1, PNMT, UBE3D, DNMT3L, FOLR1, TNNC2, GRIP2, MFSD2A, HMGN3, ALG10B, OAS1, AMY2B, CEBPA, RIMS3, PLCL1, IQANK1, TRPM8, IL32, HEY1, MT-ND4, COX6A2, CYP2J2, PRRT1, ACHE, CACNG6, HYAL4, ZFAND6, HDAC4, CYBA, COX5B, MRPL15, NRCAM, UNC79, TSPAN7, FHIT, LAMTOR5, ANGPTL6, PDZK1, ARHGAP9, FSD2, COX14, ANKRD13B, NPEPL1, SEC31B, INKA2, RHPN1, UMODL1, HR, EFCC1, OMA1, OGDHL, RSAD2, FAM216A, TBX3, ADGRA1, PM20D2, SEMA6C, BLCAP, SLC24A2, MYOZ2, UGT2B4, KAT2A, ANK1, AFF3, FTCDNL1, COLEC12, RBP2, MYBPC2, LRRN4CL, ST8SIA2, CFL2, DNAJA4, EXOC3L4, POLE4, LAMA5, ALAS1, ANO2, KAZALD1, AIF1L, CXCL8, ARRDC4, SLC12A7, HJV, CCDC169, MYZAP, COLQ, HRC, ZNF138, DOCK11, ZC2HC1C, TYW1B, C14orf132, HSPE1, NOXO1, BTG1, MT-ATP8, MYH2, TCEAL1, TMTC1, CCDC154, FBXO30, VASH1, LBHD1, PPT2, KICS2, FRAT2, SHC2, CCDC78, MYL5, BRF1, KLHL24, SETBP1, ERP27, HSD11B2, GDPD1, IFITM1, PGA4, ARHGEF37, SEC61A2, TLL2, LAMC3, MT-ND6, PSMA6, MOSPD1, IZUMO4, COG2, EGR1, DLK2, MGAT4A, PTGS1, SMPX, FN3K, MLLT6, GSTM3, MVK, LRP8, NDUFC1, KRABD2, YAF2, PGAM2, RAD23A, C4orf17, FER1L6, C1QL4, DMBT1, MSS51, CERS1, EMC6, TRIM7, GNAL, RALGPS1, SLC45A3, YIPF7, IFTAP, PNPLA7, F12, PRSS35, DBNDD1, KCNJ2, CYSTM1, ATP5MF, LAGE3, GARIN5A, INPP1, CFAP70, ST6GALNAC4, ASB11, ASB14, SLC7A8, L3MBTL1, SCN1B, FDFT1, EEF1A2, PHKA1, SHF, DMTN, XIRP2, GADD45G, SPRYD4, SATB1, AKAP1, WNT11, GEM, SLC47A2, CHCHD10, TRIM69, DNALI1, LAPTM5, SERPINB1, MYO5B, CDK20, IFI27, IFFO1, SIM1, PYGM, PPP4R4, TP63, MSMO1, ASTN2, NIPSNAP3B, ACAD8, TLCD1, GLRX, WFDC3, ANKRD2, VAMP5, SBK2, RGS16, FBLIM1, PTK6, CKM, NUDT8, MT-ND1, C2, SETD7, LSMEM2, PHOSPHO1, PRR33, HSPB2, IFI6, ZBTB20, AXIN2, MREG, MYH6, C11orf21, CADM2, FAM78A, NEURL1, FRMPD1, SVIL, SLC49A3, NYAP2, COL13A1, SPATA25, FOXA1, SEPTIN4, AK1, RAG1, SGCG, PJVK, GTF3A, CCER2, ACSBG1, KCNT1, POR, UQCRC2, RHBDL1, PRKN, LDB3, ZNF846, ZNF423, MPC1, PARP12, PCSK4, C7, TMSB4Y, AKR1C1, ADAMTS9, FABP3, NME9, RGL4, MMP15, TRAPPC6A, SLC2A5, EPO, KCNA10, RORC, ATP8A1, MLLT3, FBP2, CLCN5, PLAAT3, EGLN3, MYOM3, CCDC3, SLC2A11, ABCG2, FAM151B, SYNGR2, LMO2, DDIT3, MTERF2, RGR, DNAH7, DCP2, APOL5, MCEE, TSPAN32, CXCR4, PPP2R3B, CYB5R1, KANSL1L, PANO1, PHF21B, PCARE, MTLN, MYPN, COXFA4, ATP5PO, TMEM120A, ENO3, BCL3, MYBPC1, MRPL41, COA1, SPR, DIRAS3, CXCL2, TCP10L, MAP1LC3C, TANGO2, IRF9, FTCD, CRIP2, EGF, MESP1, SH3BGR, CDKN1A, CEACAM19, MED31, SPMIP1, BICDL1, UQCR10, BEAN1, AGBL1, CRYAB, INSIG1, MED11, HTR3E, C19orf47, ASB16, ZNF280B, CLEC2B, CDON, CTNNA2, BAALC, FAM13C, PCBD2, SLC13A3, OSR2, VAX2, CDC42BPG, PAXX, NEB, HMGCS1, RTN4R, KCNK3, FGF13, SLC38A5, CPEB2, HSF1, FXYD4, HLF, TTLL11, PKIA, SLC9A2, GADL1, LMOD2, SLC45A2, ANGPTL1, GPAT3, CDKN2B, SLC25A23, TRIM54, HAGH, H3C6, PRUNE2, CDKN1C, PDZRN3, COL10A1, ELAVL2, SIRT2, PPTC7, DNAH14, DBI, SLC16A4, CGRRF1, MX2, DNM1, DES, MRPL32, LIAS, MINAR1, LAD1, DNAJC19, UTS2R, S100A4, ZNF385D, SLC6A8, LGMN, TLCD4, PAAF1, ZDHHC21, SERPINF1, FBLN2, PFDN4, GRAMD1B, PLEKHB1, MYOM1, ENPP4, TMEM182, CBFA2T3, CMIP, YBX2, NR4A1, LRRK2, MRPL33, MOCS2, CCT6B, MYH3, PLEKHD1, CLSTN2, IL17B, TNNT3, LTAP1, ADGRV1, IGSF22, CYP3A7, GPBAR1, GOT1, VMP1, RASGRP2, CISD1, KIF9, SEPTIN5, GUCY1A2, MRPS6, WNT4, ZAP70, NFIC, MYL1, KLHDC2, AEBP1, COA6, PTGES3L, MYF6, SYTL3, WIPF3, PVR, RSKR, RAB17, ABCC9, TTC39A, PTGDS, SMDT1, PAIP2, SLC26A4, SELENOI, NKX3-2, CELSR1, FBXO2, LDHD, BOC, RASL10B, UNC45B, SLC16A10, KLF4, PTGR2, NDUFB6, LRFN4, C12orf42, DERL3, NDUFA1, KCNJ11, TMEM225B, MRPS12, ACO2, UGT2B7, HHATL, NDUFAB1, GPT, DHRS7C, YPEL3, A2M, IL20RA, TMC6, SSBP4, OBSCN, TMEM72, ZFP36, WNT10A, SYNPO2, PRKAA2, CNIH3, RAD9B, AGL, FGD3, ENTREP1, SLC26A7, DMPK, PRR35, SPSB4, INO80C, PECAM1, FAM180B, MAL, CD36, IFIT1, NHERF2, TRIM63, ATXN1, FAM227B, CYC1, UQCRQ, COA4, LYRM9, DTNA, LRRN1, AK7, CDH23, MLXIP, SMIM26, SCN4A, HES4, PVALB, TFCP2L1, MRPL34, SGK2, MYL11, MYO1G, FGF9, PRKCQ, FMO1, TTC13, AFAP1L1, NCR3LG1, SPNS2, SIRT4, RBFOX1, PIM3, ICOSLG, NDUFB3, ASB2, PATL2, ZBTB18, MRAP2, EHBP1L1, STON2, EAF2, CCDC39, MYH7B, RPS6KL1, PPM1E, MACROD2, TTC34, BTBD6, MYL4, CAMK2A, KLHL3, WSCD1, SCNN1D, DLL3, LCN8, UBL5, SLC4A11, ADAMTSL4, GATD3, IGSF23, SRPK3, IDH2, TMEM41A, TIPE3, PLA1A, SLC8A3, RXRG, TIGD4, APOC1, KDM6B, DMAC2L, MYBPHL, SLC38A3, TCIM, CREG2, PDLIM3, EIF1AY, UQCR11, C6orf52, GSDMC, PIPOX, HINT1, PLCB2, HAGHL, LRRC2, SLCO5A1, HOXA7, PLPP7, TMEM38A, LRRC56, ALDH3A1, PITX3, UNC5CL, PGM5, HSD11B1, C12orf60, MAMSTR, AMPD1, MLXIPL, GVQW3, GABARAPL2, NPPA, AKAP3, VAMP1, DDIT4L, FOS, SULT4A1, RAB37, STOX2, C22orf39, CACNA1S, LUC7L, FOXO6, HIP1, HID1, ANKAR, PTBP2, KCNC1, ASIC1, GUCA1B, STOX1, RPS27A, MT-CYB, MT-CO3, NFASC, SDHAF3, FAM153A, POPDC1, STRIT1, CTRB2, MYL3, EFHD2, BMP2, GJD4, MST1, TNNC1, SLC25A35, LMOD3, USP54, ITGB6, INPPL1, ZBP1, BCL2L11, NT5C1A, PTPRR, ZNF124, CACNG1, POLB, FXYD3, ACYP2, TMEM38B, COL25A1, FSTL4, ZC3H8, SLC7A7, PRMT1, TMT1A, FUNDC2, E2F8, STARD4, TMEM143, H1-0, LGALS12, CMC1, CSMD1, MANEAL, TSTD1, LRRC39, GPER1, CACNA1E, STAB2, BHMT2, KISS1, CST7, ITGA10, SIRAL2, HSPB3, FHAD1, BRMS1L, VAV3, F13A1, NKD1, ELMO1, SMIM5, STAB1, SSX2IP, PMAIP1, SLC44A3, L1CAM, IDUA, PALM2AKAP2, BEST3, MMAB, RAB9B, PARP9, SELENOP, CECR2, REEP2, TRDN, AGAP2, NDUFB5, DGLUCY, IRAG2, DBP, SLC27A3, DPYSL5, ASIC4, NDRG4, DLL1, MAFA, MEGF10, BOP1, NOXA1, ATP1A2, SLC2A4, OVCH1, GSTM4, KCNS3, ADSS1, SREBF1, PPP1R3F, RARRES2, TPD52L1, ZCWPW1, DMAC1, GPRC5C, CLYBL, CELA2B, COX7B, NLRC3, ANKRD22, TMEM158, RTN2, ADAMTS4, SDHAF4, EME2, APOO, OAS2, TATDN1, MT-ND5, NT5M, VWCE, MYL2, PDE2A, SLC15A2, TTN, TMOD1, LYPLAL1, NFKBIB, NCBP2AS2, RBM38, LTBP3, MYLK3, SLC25A21, CACNB1, TBX1, CBX7, SCARF1, SLC5A5, HES2, SETD6, PRRX1, FAM89B, RIPOR2, KLHL31, ZNF589, IMPG2, TCEA3, PLEKHG5, IGFL4, LDLR, ABCA3, ASIC3, GOLGA8B, CUZD1, RGS11, FSD1L, ACAT2, MYH7, LURAP1L, SPRY1, TMT1B, HSF4, SLC6A12, SELENOW, TIMM17B, AKR1C2, P2RX5, DEPTOR, CIAO2B, SMYD1, TNFAIP2, FAT3, OLFM2, LRTM1, CRELD1, CASZ1, SPTB, MYLK4, SNRPN, PGA3, CASP12, RIDA, GRM1, LPCAT4, IDI1, COBL, AKNAD1, CCDC28B, ARTN, THEMIS2, GATM, ECHS1, TMBIM4, CALM1, PGF, CELA3A, CDA, CCDC141, NAAA, FAM222A, UBE2D4, ABLIM2, MAP1LC3B2, ALPK3, PROM2, KCND2, ENHO, ERBB3, KLHL41, ZDHHC22, LRRC20, MACROD1, LRRC66, COX5A, LRRC14B, QPRT, TPM2, TSPAN14, IL2RG, CEACAM16, LGI4, MRM1, PSMG4, SARNP, UQCC2, NUDT14, ACTN2, COPS9, AKR1B15, IRF7, PRXL2A, BID, HMBOX1, RASL10A, PRRT4, ENGASE, COX6C, SHD, PUDP, AVPR2, FAM209B, MAPK10, AKR1C3, TCAP, NTHL1, DUSP22, USP18, ADRA1B, C10orf71, RBM44, COA5, COX7A2, TMEM140, RASD1, ZNF483, ETFRF1, CSRP3, ARG2, MVD, FBXO10, COX11, TM7SF2, MYADML2, CFAP92, PSME1, ZSCAN4, JMJD7-PLA2G4B, ACOT11, RRAGD, APOBEC2, TRAF4, REEP1, FZD3, TMEM25, ALDH1A1, CHGB, NDUFS2, SBK1, CYP3A4, C11orf71, TFF3, MTHFD2L, RNF32, PCSK9, DGKD, ARHGAP4, TMEM205, DUSP28, MT-CO2, KPNA5, PLA2G3, ARHGAP8, MAPK15, WFIKKN2, BHLHE41, GPR153, FAM184A, ADAM8, FNDC5, C9orf72, PLPPR1, DHCR7, PPFIA4, TPPP3, C1orf54, NDRG2, HTR2B, ATP2A2, RNF122, RND2, HOPX, LIPH, DDN, MBP, C1orf162, NR3C2, LIPF, FGFBP2, POU6F1, LCNL1, NECAB3, NRAP, ENAM, SMIM30, CDKL4, MYOM2, TSLP, NRIP2, ACADS, SLC25A27, AK9, MRPS33, GSTT2B, EPCIP, PCBD1, ATP1B4, C16orf86, RINL, INHBE, SNCB, SLC29A2, RAB26, EPDR1, PARM1, MMP28, TBCEL, TPRG1, ATP6V0B, BPHL, CRACR2B, TXLNB, ABCA7, GPX3, GPM6B, IRF6, NME1, KGD4, ATF5, RC3H2, TBX15, TMCC3, CYCS, SIGLEC1, RDH5, PKHD1, TSACC, OR7A5, GNG5, TUB, UBE2W, MYH8, CRADD, MOB1B, OTOF, L2HGDH, ASPRV1, CARF, PLAAT2, NDUFS3, ABCC5, LINC01897, SPATA24, MGST2, PLCL2, MROH8, MAP3K14, CLDN5, GPR88, RPH3AL, PIK3C2B, PGPEP1, PLCD4, DGCR6, HES6, STRADB, PDK4, SH2B2, HYKK, TEAD4, SERINC2, C1orf167, NMB, WFDC1, COL21A1, C11orf96, EXOC6, PNLIPRP3, ABCB9, ICAM2, SLC6A19, TRAPPC2L, GDF9, DDT, PWWP2B, ITM2C, TMEM121B, CORO7, TTC32, COL19A1, COL22A1, GRM8, IL6R, CES3, ITGB1BP2, KIFC2, ESRRA, KDM7A, CYRIB, COX7C, TNFRSF25, LAMA4, COQ9, NR1D1, CACNA1H, EPM2A, DTWD2, ACSF2, PRSS56, RPS6KA5, RASSF4, MT-ND4L, APOL4, NEURL2, ULK3, BIN1, AGMAT, FAM9C, ATP6V0E2, N4BP3, ZNF418, SRL, TIMM8B, PARD6A, PRKAB2, TFRC, MYH1, MYT1L, MMP1, C1orf105, CHRNG, MYOT, ERC2, PTPN5, HGD, RAB6B, SEMA6B, TPD52, MOAP1, KCNN3, NDUFA3, LMTK1, REPS2, CXCL12, PLAAT4, RRAD, DLGAP1, HGFAC, APOE, DCUN1D2, HDIP1, MPO, AGT, PACSIN1, SACK1H, FDPS, ZNRF1, HLA-F, SOX8, PROB1, MRLN, MAPRE3, CD300LF, PRSS36, ZNF680, ABCD2, TRIM45, PLEKHH3, TIMM23B, RBM24, TNIK, HSD17B7, ST8SIA5, TTC36, XAF1, CKB, LOC102724023, INTS6L, D2HGDH, C4orf36, TMEM64, GAB2, MYCL, ACTA1, RNF207, MGST1, ADCK5, SPTBN2, RGS2, CPLX1, CAMK2B, PPARGC1B, SYT6, GBP2, LPIN1, PIERCE2, CASP9, ME1, KLRG1, NDUFB9, ISLR, RERG, COL9A2, RERE, TAS1R1, KREMEN1, CIMAP3, RAI2, SACK1E, SLC31A2, EGR3, STN1, RYR1, PLXNA2, PPM1L, CPEB3, CES4A, NDUFAF4, ATP5PF, DNAH1, SPTBN4, TCEAL7, PWWP3B, TGFB3, USP6, PLA2G4C, CFAP61, PCDHGA9, MYOG, HEXIM1, PPP1R3A, PRODH, TMEM229B, VSTM2L, AOC1, COQ8A, JAG2, TDRD9, PLEKHG7, GPD1L, ATP5F1C, LEAP2, ESYT3, AMIGO1, DNAH17, FHL1, CAPN6, JPH1, MAP1LC3B, TRIM72, SHLD1, TSPAN13, SPX, GPRC5B, PCDHGA11, MT-CO1, ARPP21, SLC25A34, MCHR1, EXOSC5, LACTB2, TTC33, AGBL3, VWA5A, KCNH3, LIPG, OSGIN2, PAX8, SCD, RTN4RL1, CCDC62, PPM1K, MIPOL1, COX17, RBP1, CA7, DNHD1, CLCN4, TP53INP2, CASQ2, ARMS2, ETV7, FZD9, ISG15, LIN7B, ISYNA1, BCAS1, CACNA2D1, SHISA4, PKD1L2, MLX, ICAM4, FLACC1, CD163, SOHLH2, DGKG, SYNPO2L, CCDC195, ADGRG1, FBXO32, RNF125, SSPN, GCNA, GPR160, OIT3, HEXIM2, STRIP2, MTX3, ATP2A1, GABARAPL1, POPDC3, CMBL, CASKIN1, TBC1D8, NPC2, LNP1, FGFR4, ADSL, C14orf39, ACTR3C, HIPK3, SLC25A4, SH3BGRL2, SAXO2, CREM, CHADL, CD34, DEPP1, CDH17, TIMM8A, CHRD, PSEN2, KBTBD8, RAB3A, LYSET, EFNA1, MAN1C1, CAND2, SLCO6A1, BCAM, SREBF2, PCDHGB5, PCBP3, KCNJ12, CTSH, ALS2CL, AGAP6, MT-ND3, UCP2, MYMX, SH2D6, AMN1, PGA5, CALCRL, MLLT11, MYL6B, SCUBE2, LSM10, ZSWIM7, ADPRM, C5orf63, FXYD1, MX1, COQ10A, GNAT1, RPL27, SOCS1, PACS2, EOLA1, TAMALIN, CHD7, MYMK, IL34, RPRML, TMEM233, CORO6, MEF2A, STAC3, PPARGC1A, NEU4, PVALEF, BEX2, VSIG10L, RPAIN, DRC8, LARP4, ANO5, POPDC2, CCDC7, GPC2, SFXN4, DNAH10, NPBWR1, FRK, TAL2, DUSP26, PLGRKT, MT-ND2, FOXO4, MTUS1, ANGPTL7, TNNI1, CYP2R1, SLN, PGGHG, SLC29A1, MISFA, ABLIM3, NMRK2, TSPAN33, ANKRD35, INSYN2A, SLC40A1, MB, ZNF692, FBXL22, TNNT1, NDUFB1, USP2, RANBP3L, KCNC4, HERC6, DLG2, SESN3, TNNI2, S100A1, TMEM169, PPP1R12B, LSP1, CAVIN4, TRIM75, AIRE, GMPR, TOGARAM2, HSPB8, MINDY1, SLCO4A1, CYP19A1, CHRND, UBTD1, PSTK, TAF9B, CKMT2, KCNQ4, MYO7A, PGBD5, KLHL40, WDR97, PHYH, CASS4, PADI2, KCNH2, ANAPC16, GAMT, CDK18, RASL11A, NDUFA2, SNX20, CENPV, KCTD12, RILP, C4orf54, FILIP1, LRRC43, ACACB, IFI44L, ARX, TTYH2, GPR135, PNPLA2, CCDC88C, CTNNA3, SSTR5, PTP4A3, MCRIP2, ZBTB7C, NAPEPLD, MT-ATP6, FMO3, SLIRP, RETREG1, OTUD1, FITM1, RAB15, TMEM126B, EPSTI1, MTSS1, PPP1R27, KCNIP3, BCKDK, ATP2B3, PHKG1, ANKRD10, TECTA, CLIP4, CCDC69, MLIP, DMD, PLK3, UQCC6, FOSB, TSPAN1, LRP4, PKIG, ACOT13, VPS28, DRP2, ATP6V1G2, CYP3A5, S100A13, PROX1, SYPL2, ADAMTSL2, VASH2, MICOS13, KIF26B, THRSP, PLIN4, TNFRSF21, DBH, ARHGAP45, GABBR2, TSPAN18, CHN2, ADCY1, AGO4, PLAAT5, VDAC3, MYBPH, ASPNAT, RD3, MYO15A, ATP5MK, CRB1, SCRG1, ASIP, CATSPERT, PIGP, GKAP1

Column: pntd.0010166.s008.xlsx-S1B_Table-S1B_Table_Downregulated_genes_in_mock_myotubes_over_mock_myoblasts
Genes (2189): CCDC89, SHISA9, MYBL1, CENPI, TSPYL1, SEMA4F, TENT4A, PHLDB2, GALNT10, LTBP1, SLC37A2, TICRR, PDK1, NRG1, COTL1, PI4K2B, UBE2C, CLCN3, SMOX, SLC8A1, PDLIM1, DOCK2, FBLN5, RP2, ATP9A, PARN, DEGS1, ANKRD30B, DGKI, TLR6, ASPHD1, ACKR2, TOR1B, DOCK10, PLEKHA7, ECT2, SEC61B, AFG2A, SPIN4, SLC35F2, LOX, CCBE1, POLD3, FZD6, VPS4B, PAPSS2, GSTP1, NPAT, PFKFB3, VANGL1, NUCB1, HELLS, RGS9, LAMB1, MBOAT1, ANPEP, DSE, GM2A, SMARCD1, CENPH, ANTXR1, CDC5L, ZNF587B, NECTIN3, MICAL2, MYOCD, TWIST2, LAMA3, POU3F3, HNRNPA1, PROCR, TMEM185B, H2BC17, SERPINE1, DAP, PDCD4, AHR, SLC39A8, CEP55, BMP1, MSRB3, NOTCH2, APOBEC3B, ADAM12, LMF2, SFXN2, MKI67, STING1, TATDN2, ABCB1, SMG6, MEST, H2BC10, SORCS2, COBLL1, CDR2, ARHGEF1, ARSA, HEPH, CITED2, FOXL1, XRCC3, PSG4, PCSK5, DSCC1, PKMYT1, INPP5D, ACTN4, PORCN, PLOD1, STT3A, MCM3, SS18, SLC39A9, MIA3, PDE12, PTPRE, PYROXD2, CAND1, PCDHGC3, ASCC3, HECW2, MOV10, GMPS, HLA-E, DOK1, KCNJ15, FXYD5, ZNF681, PGM2, RAB34, TOP2A, LIF, TMEM130, APLNR, PALM, EPB41L4B, SEC22C, ELL2, SLC38A4, TMBIM6, ALG2, PROS1, MPZ, QSOX1, HNRNPM, SDR42E1, ANO6, IER5, TMED8, PDCD1LG2, PKP1, C18orf54, TRANK1, APMAP, CAV2, RPE, FAXC, ITGB5, TMOD2, MIS18A, UBA6, EPRS1, ADPGK, PTPRJ, SEMA5A, H3C12, CDC20, KIF17, CDK15, PLAUR, PPP1R13L, FAF2, B4GALT4, PEG10, SYTL5, STC1, PTX3, CD82, SEC23IP, CPS1, NEURL1B, MMP14, FPR3, EDEM1, FLG, MAMDC2, IHO1, KCNMA1, PLEKHA8, ZSWIM6, GREM2, DNAJC9, PCK2, SLC9D1, GOLIM4, LDHA, AMIGO2, ARF6, ITGAV, IL16, KLHL42, GYPC, ARHGAP18, NQO1, HTRA3, SLC12A2, FNDC10, CENPN, DDX50, ZNF268, RNF26, CPAP, BRCA1, COL5A2, SRPK1, PLOD2, CHD1, LCLAT1, RRBP1, FAT1, TGFB2, GPD2, FGF2, IKBIP, LAMP5, TMSB15A, H2BC9, SRSF9, ZDHHC20, ZWILCH, PTGER4, TBC1D2B, PTGFRN, RGS20, FAM114A1, PAM, E2F2, BDKRB1, TENM3, RXFP1, NT5E, STIL, NSD2, H4C13, GNAI2, CASK, ESPNL, SERTAD4, FAM168A, NXN, TYMS, MAP3K1, TPST2, OLFML3, PRKCSH, MGAT2, ATAD5, AHNAK, NPAS1, TNFRSF1B, SEC24D, FKBP9, DRAM1, CHML, HHIPL2, ZNF469, CPED1, ADAMTS6, RAD18, IQGAP3, CFAP20DC, DAPK1, INVS, TLCD3A, GALNT12, C2orf72, PTBP3, B4GALT1, MARVELD1, EIF2AK3, PODNL1, TMEM255B, ZNF354C, ENPP1, BAMBI, ADSS2, PATJ, GREM1, GLT8D2, PSG5, CALM2, EHD1, H4C12, CCNE2, OSBPL10, FAM133A, PRSS23, SOWAHC, SPC24, NUS1, NXF3, HSPA13, VIRMA, HAS1, TBC1D2, POFUT1, TNS3, VLDLR, KIF7, EVA1B, COL4A1, CCNB1, RASGRP3, ARSI, EEIG2, DNER, PTGES, MYOC, PSTPIP2, EBI3, GDF6, LANCL2, APLP2, GTF2F2, GLE1, PRKCA, LSR, INSYN2B, ICAM5, PGM3, UBXN7, MAP3K3, CRYBG1, PNP, GALNT2, C2CD2, ZW10, ARAP3, GBP3, MECOM, BAZ1B, CELSR3, GOLM1, H2BC13, GINS4, SLC38A10, LLGL1, ADGRG6, TUBA4A, CASP8AP2, NPNT, HOMER2, SERP1, AP1B1, SEPTIN11, SYNCRIP, CTSO, SCIN, SLC4A8, LIMD2, CCNB2, KCND3, SPTLC3, MAMLD1, TRNP1, SH3BP4, ZSCAN20, PSD3, ZNF395, FUT4, JHY, P4HB, BASP1, SLC20A1, CKS2, DLG1, MPDU1, SEZ6L2, PRDM1, RGS10, FAM110A, CLDN4, TMEM156, FOXM1, PCNX2, HOXB9, SHANK3, FZD8, LMOD1, KPNA2, FANCC, PRKCD, DHRS2, TPM4, RASSF8, SLC1A1, NUP107, ATP6V1A, HNRNPUL1, MDK, MYO5A, FGFR1, CHSY1, ASPM, FGF1, CEP41, CENPE, CNOT12, CUL4B, SMAD7, SND1, PLOD3, GLCE, TLN1, ZC3H4, ETS1, HMGXB4, S1PR3, UBE2S, HASPIN, SUPT16H, HLA-DPB1, MT2A, BUB1, PCED1B, HNRNPD, ARL13B, SLC30A7, DIPK2A, SGO1, GSG1, CYB561A3, CMKLR1, TIMP1, POLE2, NCEH1, MYEOV, RBBP8, EMILIN1, CCNA2, GPR146, TRPA1, PDIA3, PADI1, SELENON, GLIPR2, COL4A2, TM9SF2, POLH, NRP1, ECM1, IRS1, TNC, KIF20B, H4C2, LOXL1, APBB2, CEP78, FLNA, PPM1M, CPD, PIGA, RNF145, ZMYM1, BMPER, SACK1D, STAG2, EXO1, SERPINH1, ATP11C, RIF1, GPRIN3, CDH2, F3, PARPBP, SH2D5, CHST14, JAG1, RASA1, PIK3C2A, SLC3A2, DYNC1I1, EXOSC9, CXCL16, GNB5, PAPSS1, CDC45, ATP8B2, EMB, RUMY2, CKAP2L, RAP1GAP2, GLB1L, ABHD2, MYOF, H2BC8, NOC3L, SLC39A14, RCAN3, IL1RAP, CPNE7, PLAU, CD4, NIN, GANAB, PLPP3, FKBP11, ITGBL1, PLPP4, EME1, SLC35D1, LRIG3, GLB1, EEF1AKMT3, PBK, RAB27B, ACO1, EPHA2, TUBB, DOLPP1, P4HA1, CA9, CENPM, NUDT21, TNXB, ORC6, VASN, SLC22A17, GPR137B, GCC1, ACSS3, EPOP, SNAPC1, ZNF695, ABLIM1, FSD1, DBR1, ATP10D, SPOCK1, PCDHGB1, ALCAM, DPY19L3, GPR39, SKAP1, KIFC1, UGDH, BICC1, SLC39A10, EFNA3, UBTF, BIRC5, SMIM14, TPGS2, CCDC18, CERS2, MXD3, OCRL, CMTM6, TNPO1, ZNF85, ATP7A, EFNB2, FAT4, FANCI, CENPL, PCDHGA4, RRM2, DLG5, PRCP, MTA2, ATP6AP2, DENND5A, NRP2, FLT4, ABHD14B, S100A10, SERPINB7, MMP17, MIS18BP1, NAP1L5, TRIM4, EMP1, DKK2, CPM, STAT1, PKP3, C1QL1, FBN1, CAVIN2, SUV39H2, NRXN2, FJX1, TWF2, TNRC18, ANKLE2, ASPH, RAD54L, ARF3, NDC80, ADAMTS2, AXL, GEN1, DSP, SLC16A1, GLTP, LZTFL1, SUSD1, TAF1A, MLKL, CLIC1, ATP8B1, CTSS, LAMA2, USP1, ITPR3, TAX1BP3, PLEKHH2, SLC1A3, FAP, SLC39A6, YIF1B, IL10RB, MPZL1, FAM111B, KPNB1, TRIM59, PTPRQ, H2AC16, RFT1, MARCKS, CHAF1A, CTAGE1, ROBO1, CENPK, TSPAN5, NDST1, RHOC, SLC46A3, LYPD6, RFC2, TRPM2, STK35, OXTR, SALL2, PPP3CA, XYLT2, AOX1, H1-3, ARL6IP1, TMEM45A, ZNF136, MTDH, SURF4, P4HA2, EGLN1, MCM8, PRPH2, STAT6, MMP24OS, ACTB, TMEM260, CREB3L1, H2BC5, TMEM131, CCN2, ELMOD1, GLIS1, SLC22A4, ALDH1L2, BNIP3L, ARID5B, VCAN, PRELP, TRAM2, CLTA, CCDC88A, COL11A2, B3GALT2, PLCG2, TROAP, RAB22A, SRBD1, RAD51AP1, CSRP1, TCIRG1, ANGPTL4, GALNT16, PPL, SIRPA, KNL1, STARD13, PHAX, PGRMC2, SEMA4B, MYH10, HMMR, HNRNPU, OAT, TCTN2, KDM5A, TRPV2, TK1, NCAPD3, NALCN, H4C5, CYP1B1, ROR1, KIRREL1, ROCK1, RACGAP1, FBXL2, RAB43, WNT5A, LRIG1, TM4SF1, KIF14, ADAMTS1, FIGNL1, EYA2, ANG, ELK3, RHOBTB1, ATP11B, CCSAP, FNIP2, CPA4, DPYSL3, OPN3, ODF2, MPP4, SORBS2, SGPP1, DNAJC1, RAPGEF5, TENM2, SH3PXD2B, FANCG, CYP20A1, TMEM119, HPS5, LOXL3, SCML2, CLEC11A, ACBD7, SMAD9, MCFD2, CDC25C, PLCB3, ZNF714, SECTM1, CD44, SSTR1, HMGB3, PLXNB2, RAB8B, COL4A5, PRKDC, SDC1, CEP250, RCN3, EDNRA, RBL1, MMP19, YEATS2, UMPS, ESCO2, ARHGAP31, BCHE, COMP, SLC24A1, NEIL3, PTBP1, IGFBP4, RAB3B, DKK1, KIF18A, NEMP1, MICB, RECQL4, CTSZ, TNFSF4, TMEM43, COL12A1, TUSC3, IGFBP1, SEC14L2, LACTB, UNC119B, SLC71A2, JADE3, COL1A1, TTK, KIF4A, SNCG, HEG1, SNX33, CEP152, PPP1R12A, ABL1, CAMK1, TNFSF18, ADGRF5, EPHB2, LPIN2, ABCC3, POU3F2, CLEC3B, DIAPH3, DNMT1, CYBRD1, PDGFRB, HOGA1, TRIP13, RAB20, CLIP2, FKBP10, TGM1, THBS1, SLC28A3, ZWINT, KIF24, EXT2, NLRP10, TOX, OTUB2, GMNN, DEK, PRR16, BRCA2, TCF7L1, RELT, SMIM15, TGFBI, SLC6A17, GPR68, ETV4, MED23, DNAJC10, GNAI1, ANP32A, DCHS1, FAIM, AJUBA, ZNF654, ENG, HDAC7, COL6A1, FSTL3, NEGR1, PHACTR2, TGM2, ECE1, SEPTIN6, CORO1C, CLDN1, TMEFF2, RMI2, ANKRD34C, NUCLEOLIN, RASA2, PLD2, TGFBR2, PARD6G, H3C13, RBMX, TENT5B, RHOD, ACAP2, CLCC1, MTMR4, NEDD9, SEMA3C, ANXA5, ZNF367, CEP131, KCND1, DSEL, MSH2, APPL2, VEGFA, FRMPD4, GGH, NTM, SKP2, SMC1A, STK17B, TCAF1, TNFRSF10B, PCDH9, CKAP2, JADE1, TMSB10, PKP4, CYP2U1, CENPW, UNC45A, HAPLN3, SAMD12, OIP5, CAVIN1, CD109, POLR1E, CDC25A, AKAP5, TIGD1, ASF1B, SEPTIN2, HMGA2, GLI2, SLC35E4, FAM91A1, ADCY3, NDC1, ZNF430, ZC3HAV1, ZNF699, DUSP7, KIF15, SPRING1, MEGF6, SPOCD1, ATF6B, MAML2, COL11A1, CHD1L, CLMP, SSC5D, FRMD6, DHX9, AURKB, SEL1L, MET, RFWD3, MR1, IL1R1, FER, SPTBN1, KLHL9, SPDL1, ATAD2, PDIA5, CPE, NTN4, KIF11, AFAP1, COL3A1, MEIS3, C21orf58, PLK2, H1-5, DPY19L1, HDAC1, NEK2, SUMF1, SHCBP1, ID2, ATP13A2, CKAP5, RAI14, SEL1L3, CPOX, MMS22L, ERAP1, LEF1, GPR176, PIGM, CCNF, S1PR2, TENT5A, PPIB, CDC7, TNFRSF10D, RNF40, ERCC6, DHFR, H2AX, CCN4, CNN2, DDOST, MCM6, PLEKHG4B, FTL, WDR76, SETX, NUP50, ATRN, HLX, CILP, FHL3, PTMA, GNG12, DIAPH2, CDC42EP4, CHD9NB, KDM5B, IL20RB, ASPHD2, CEP135, SHB, TRAM1, NUP205, CTR9, P3H1, CALD1, SSH1, CHRM2, PRKD3, MANEA, KRT14, SNX30, STAT4, RAB35, TCAF2, LUZP1, GDNF, BNIP3, IGF1R, PTTG1, TIAM1, ASAP2, EPB41L1, FCHSD1, PTPRO, FANCM, SNAI2, ROS1, STPG1, CERK, MARCHF4, PITPNM3, CADM4, FRMD4A, SEMA3E, RAB30, H2BC12, YWHAZ, ADM, IER3, NR3C1, AP2B1, TAF5, CCDC112, PHGDH, PTPN22, ATP8B3, KBTBD11, KCNK2, SMARCD2, GFPT2, ARAP1, MARCHF1, G2E3, NIPAL3, NUDT5, GRN, UACA, PDE10A, TLR4, PCYOX1, DIS3, MCM10, GXYLT1, HRH1, EFNA4, PRELID2, ITGB2, SAA1, ROPN1L, EPB41L2, CCDC15, SLX4, MYO1B, COPA, PTPRK, GPR137C, RFC5, CDH13, HNRNPA0, ROCK2, SORD, VIM, NCAPG2, WDR11, WDR54, LATS2, SHROOM3, CDK2, SAR1A, RASSF1, SASS6, LOXL2, SAPCD2, CD2AP, CCIN, SYT1, ADGRE1, PFKP, CSPG4, NAGA, SKA1, PTPRG, CENPF, CA12, DIAPH1, ABL2, NFATC4, DTX4, SMURF2, INPP5F, F10, FKBP5, NDRG1, MYLK, MRE11, HK2, POGLUT3, MYO7B, FKBP14, DYNC2H1, SFPQ, DNMT3B, PEAK1, KIF2C, LRRC49, KHDRBS1, TLN2, MNS1, KRT17, MCM5, CYTH3, FN1, H3C10, ARPC5, BCL10, P3H3, ANLN, EGFR, SYNE3, DLG4, KCTD11, ITGA11, SKA3, CACNA1C, LZTS1, PLCD1, XRCC2, SH3D19, RBMS2, TSPAN2, RSBN1, TCF4, SVEP1, FBLN1, ANKRD28, SEMA7A, DBF4, VKORC1, MYH13, CDH24, TM9SF3, RAB27A, CTTNBP2NL, PRSS12, EDIL3, CDC42EP3, HERC3, THBS2, MBOAT7, DOCK5, PPP1R9B, CCDC85A, CORIN, ALDH18A1, ZNF366, SPC25, H2AC8, CBL, NEMP2, CPT1A, CTIF, OS9, TMEM47, PGAM1, HROB, FOXC2, TWSG1, FBXL19, H2BC3, PPP2R3A, PHLPP1, ODAD2, LRR1, JPT2, SMYD3, SSR1, RCC2, NKX3-1, PIK3CD, NDE1, MAN1A1, SDC3, RECK, CA5B, NME4, RRM1, CDK1, CEP89, NECTIN4, MTFR2, DISC1, SLC7A11, CLSTN1, FLRT2, FRMD5, KRTAP2-3, DPF3, TTF2, SLC22A5, DACT1, CDCA7L, FGF10, WDR62, LYPD6B, ATP8A2, PTPN9, CRLF1, DEPDC1B, MYO9B, GRIA1, TM4SF18, HMGB2, CDCA4, RASAL2, MCM4, DPYSL2, ZNF726, ADGRA2, FICD, TMOD3, ZNF486, CAPN5, IRS2, ENAH, CTNND1, CGAS, TRIM25, NCAPD2, MYB, SSR2, CRIM1, KIF18B, MYOZ1, DNAJC3, ENC1, PAWR, NUP188, EPOR, ZIK1, SLITRK1, TBC1D9, PTPRH, DRAP1, RECQL, ABAT, SLC16A9, CORO1A, NID1, CTHRC1, CSF2RB, GK5, PSMC3IP, CASP2, LETM2, HNRNPUL2, CADM1, CDCA3, KDELR3, TXLNA, ALPK2, MAN2B2, LMAN1, FBLN7, SLC44A2, PTGIS, DOCK7, PIEZO2, CDK6, ZPLD1, SLC2A3, PNMA2, UGGT1, GPRC5A, LRRC32, SLC2A1, SERPINA9, PGAP4, RTKN2, SH3BGRL3, POFUT4, MELTF, SORT1, PCDH10, RFC4, RAPGEF3, DDX3Y, NRM, CHSY3, LYN, ERFE, CREBL2, MYBL2, CPNE3, RNPEP, ANKFN1, ALPL, CBX1, REEP4, STOM, CTTN, ID1, TSKU, BNC1, IL17RA, NCAM2, MAP4K5, ADAMTS5, HAS2, RBPJ, SLC7A14, DSN1, PCNA, HFE, SF3A3, HJURP, FBXO43, GLS, SYT12, FRYL, TIE1, ZNF470, ERCC6L, NUP155, CEP128, CCDC150, MMP2, ZNF101, PLXDC2, LMNB2, KCNAB1, SF3B3, TFPI, ARHGEF18, TRAIP, EDN1, C12orf75, CNTNAP1, H2AC12, H2AC13, PLPPR4, RNF20, CTPS2, TBL2, NLGN4Y, POLE, PDCL, FARP1, SYT11, ATP6V0A4, PIK3IP1, ANKFY1, POGK, HAUS6, COL5A1, MAD2L1, DKK3, NCF2, TFPI2, STC2, IGFBP7, CTBP2, ZBTB38, ABHD4, ARCN1, SPAG4, MLEC, RPN2, LBR, DCBLD1, FABP5, MEAK7, GUSB, UHRF1, MMP16, ITGB3, DDAH1, PCDHGA1, UBASH3B, STX6, MELK, CNPY4, WIPF2, EXPH5, NUCKS1, CMTM1, SMCHD1, WBP1L, ETS2, KIF23, RYBP, FEN1, DYSF, UTRN, LAMP1, COL1A2, PHF19, HNRNPA1L3, GNB4, SPINT2, ZNF853, FSCN1, POU2F1, NREP, HACD3, DDX60L, TPBG, EBF3, ASH2L, TCF19, TOR4A, NCKAP5, XPC, PHF13, B3GLCT, CCDC77, KNTC1, ITIH3, CDCA7, ERI1, IL6, SF3B2, FNDC3A, ZNF347, NEDD1, FHL2, HMGB1, MAGEE1, ELFN2, BORA, KLHL11, ANKS6, ANP32E, CIT, TP53, KDELR2, TNKS2, LPP, ESPL1, PCDHB8, KDR, SLC43A3, ATP10A, SAMD9, H4C4, PKN2, IL7R, TSPAN4, ID3, CHEK1, DTYMK, SYAP1, MBD2, NAV3, HHIP, SLC14A1, COL6A6, MMP24, HYOU1, ANKRD52, POLQ, TRIM32, DTL, MFAP5, TDP1, TAGLN2, DDR2, AK4, NASP, POP1, XPO6, NAALADL2, C3, CALR, SULF1, CGB8, CNTROB, ERCC2, AURKA, ATP13A3, STK4, LIN54, AP1S1, FOXP1, PFAS, PTPRF, GBP1, TMEM243, ADAM9, ZNFX1, LASP1, SHC1, H6PD, GPSM3, ZNF217, SNTA1, SPAG5, MALT1, YWHAH, ASL, APLP1, WEE1, ARPIN, SLC9A1, ADCY7, ARHGAP11A, KIF20A, CERCAM, AK5, CKS1B, OGFRL1, ZNF730, YWHAQ, MAFF, UGCG, SPECC1L, LRRC8E, MBNL1, PCDHGB2, CDT1, ST8SIA6, RPGRIP1L, BSG, ELN, MFGE8, H4C1, TJP1, CAD, SGCE, PIGK, GINS2, H2BC18, SHISAL1, GTSE1, PRRC2C, PXYLP1, TK2, SDC4, PTPN14, DPP9, MAP1B, MYDGF, TCP11L1, GALNT3, RPA1, CCDC80, ANO7, LCTL, SMC2, ARNT2, ITGB1, SAMD15, IL19, DLC1, PUS7L, NIM1K, NRGN, CEP164, PASK, GALNT5, AARS2, ZMIZ1, TRABD2A, EPHA7, HACD2, TSHZ1, ARHGAP22, NPTX2, MCMBP, GDF5, APCDD1, BMAL2, COL7A1, LMNB1, ITPRIP, WWC2, B3GNT9, PRPS2, OAF, PDE4B, DAB2, SGK3, RAB8A, SMC4, H2AC11, PIMREG, AP2M1, KCNH1, IKBKE, GPRASP2, TMEM255A, PDGFA, CERS5, STEAP3, LHFPL6, POC1A, SMO, PBX3, CBX2, MSTN, TIMP3, SHPK, SEPTIN10, MMD, NUP98, RCC1, TIPARP, CREB3L2, SCN2A, PLAC8, CNN3, H2BC11, E2F1, CANX, DYNC1I2, H4C16, SGO2, LMNA, CNOT1, CKAP4, BCOR, HSP90B1, IL6ST, RASA3, SWAP70, MND1, HOXA13, MINPP1, DDIAS, CEMIP, DLG3, PLK1, DZIP1, CDCA8, CAV1, PPIP5K2, NOG, FZD7, RBM12, FZD2, ARHGAP29, PDIA6, RBM3, BIRC3, EZR, CDKL5, CTSB, SPTLC1, RTL10, TKT, LFNG, ADAM19, PALS1, ADAM15, GLG1, ORC1, KIAA0586, ZBTB8A, DLGAP5, MEX3C, COL6A2, IL17RE, TUBA1C, CDH11, ARMH4, NID2, SLC1A5, EPYC, NETO2, MCM2, CTSV, ANKRD13A, E2F7, COL8A1, SCARF2, RPS6KA2, SCN7A, MLPH, EFEMP1, TPX2, MN1, NPR3, ZNF724, SMPD3, CBX5, HIF1A, H2BC4, WNT5B, TRIOBP, H3C1, CCDC190, KIF22, GASK1B, PWP1, RGL1, PSIP1, HMGN1, MAPRE2, BRWD3, HSP90AA1, ALDH2, FLNB, ITGA2, SLFN12, PCDHB7, LAMA1, NIBAN2, CLU, NFE2L3, SLITRK4, PDIA4, CLSPN, PCLAF, PPP2R1B, SGPL1, NKAIN2, FERMT2, SIAE, MEIS2, DPP4, IGFBP3, MATN3, FBXO5, PXDN, TIGD6, MYO1D, SMIM43, ACTN1, ACTL6A, STYK1, PCLO, SMAD3, MEX3D, BLM, ITGA3, PLAT, H3C7, COL27A1, TMEM266, MPP2, INCENP, RCCD1, PRDM8, ENTPD7, MCM7, CSE1L, ITGB4, LTN1, ARID3A, KIRREL3, ENO1, IL11, COL4A4, MXRA8, DNAH5, NFIL3, SV2A, KIAA1549L, CALU, MTBP, MSN, ADORA2B, GAS2L3, G6PD, COL6A3, GOPC, OLFML2B, DMRTA1, RIN2, CASP8, NCAPG, POLR1F, LTBP2, HPSE, IGF2BP3, WDR1, PTK7, CAMK1D, SPRED3, MGAT1, H3C11, C2CD4C, TNFRSF19, GAS6, LRRC59, DCLRE1B, FAM111A, CDC6, GLIPR1, BRIP1, INHBB, KDM2B, GREB1L, SPTAN1, EHD4, TEK, CPNE1, PTPRM, MSH6, DPYD, MOB1A, FPR1, ARPC1B, DBF4B, SIPA1L3, EFEMP2, METTL14, TGOLN2, PDGFC, NOX4, FBN2, OXSR1, GINS1, RAPGEF2, CACNB3, SLC2A10, THY1, NPHP3, LGALS8, H4C3, MT1E, CETN3, SUZ12, CENPA, OR10A6, LPCAT1, CILK1, PSRC1, HAUS8, SCAF11, DGKA, BUB1B, FHIP2A, NAGS, ATOH8, SRPX, NAP1L3, HIVEP1, SEMA3A, CARD10, STAMBPL1, IQCJ-SCHIP1, BCAR3, PJA1, LPCAT2, TOPBP1, CDKN2C, ARHGEF39, PLCB4, CCND1, SLC26A2, FMNL3, FOXF2, DCBLD2, EPG5, THSD4, CRACD, MYH9, SIPA1L1, ELOVL6, CRISPLD2, LGALS1, HMOX1, CILP2, B3GALNT1, FOSL1, SERPINE2, RAB3GAP1, RFLNB, IQGAP1, CEP120, RAB11FIP1, TRIP11, WDHD1, GSDME, PRR11, PTPRN, SEC61A1, FSTL1, SUGCT, TMEM87B, PAPPA, SLC16A3, SLC35B4, FMN2, HSD17B2, RNF128, MBNL3, LCE3A, TTPAL, NF2, UAP1, CNRIP1, SHANK2, TLCD2, AQR, FBXL20, ITGA4, INHBA, AR, ST3GAL2, CDCA2, SPTLC2, RIMS1, CDKN3, CORO2B, RIPK1, SENP1, POGLUT2, YIPF2, KCTD16, TWIST1, ADRA2A, MEA1, TLR5, REEP3, TACC1, TMEM107, NAV1, FAM234B, ROBO4, SESTD1, CAMK2N2, TPR, ZNF660, WDFY1, SIGLEC15, PSORS1C1, CRK, PRKD2, DEPDC1, DPF1, TES, RAD51, ATL3, MRC2, ADAR, GJA1, SYNE2, SERPING1, SDK1, POLA2, TBC1D8B, H2AC4, VEGFC, KRTAP1-5, OXCT1, PGK1, SLFN11, MATN2, ITGA5, KRAS, FIRRM, NCAPH, NMT2, SSRP1, HOXC8, WWC1, PLK4, SF3B4, CCND2, CLTC, KIAA1614, PTER, SAMD5, UBR7, PLA2R1, MEX3A, SERINC5, CAP1, SUSD4, CIP2A, B3GNT5, ANXA2, FZD1, RBFOX2, PTTG1IP, ZGRF1, SLC39A1, TGFB1I1, ERLIN1, FANCA, ZNF439, LBH, GJC1, GALNT15, KDM4A, CNTRL, EVA1A, FGF5, FAM167A, MFAP2, PTN, CD274, TCTN3, NECAP2, ISM2, CLN5, COL15A1, PRKCI, TOP2B, C6orf132, MYO6, GPR3, SUSD5, HBEGF, GNAI3, PRIM1, SRGN, NUF2, WASF2, NUSAP1, XXYLT1, RNF38, BACE1, DRD2, FNBP1L, H3-3B, SCARA3, SHROOM1, SUV39H1, EPHA3, MOXD1, SLBP, APLN, AMOTL2, PID1, HEATR5A, AFDN, LRRCC1, EXT1, F2RL2, PFKFB4, SMIM10, FMNL2, EPHA5, MGAT5, ABCC1, CMKLR2, CSRP2, PRTG, TMPO, ACTR2, SRC, COL8A2, ADAMTS12, ATP2B1, CHAF1B, KCNN4, SMC5, HLTF, VNN1, PRIM2, MAN2A1, RAB13, H2AC21, POSTN, ACTG1, ARHGAP19, JRKL, RGS4, TPI1, CRYBG3, EML4, ERAP2, TTYH3, PIP4K2A, IGFBP2, KCNK6, APAF1, ACVR2A, SMC3, ACKR3, NYNRIN, BEX1, IGF2BP1, TWF1, TGFBR3, MOSPD2, NSD3, TMEM131L, LMCD1, VCL, ZNF850, WWC3, LRP1, ARSJ, MCF2, H1-4, EML3, HAPLN1, TANGO6, KCTD4, MAPK7, MTMR11, ERO1A, EZH2, DOK4, H2BC15, FANCB, CCN1, CDCA5, CALM3, SLC2A13, NCOA3, ARHGDIB, BRI3BP, PLS3, INAVA, CDH1, H2AC15, TUBA1B, TACC3, GPR161, FARP2, CBR3, FANCD2, MCTP1, MASTL, RFC3, C5, TJP2, RNASEH2A, PKD2, MSLN, TAGLN, IFT56, RGS7, F2R, SEPTIN8, CCP110, SEC23B, MEDAG, NEDD4, SLC7A5, FOXD1, LHX2, TRIO, UNC5B, COPB2, GAB3, SOAT1, H2AZ1, TIMELESS, SCG5, TUBB4B, RO60, SLC23A2, SCUBE3, TRIM56, PXK, SEMA4G, AP1S3, PRC1, ATP2B4, CENPO, HKDC1, LAMC1, RNF150, COPB1, MYF5, HAUS5, CALHM5, RHBDL2, LIG1, LIX1L, ZNF836, GCNT1, CORO1B, ADAMTSL1
